Paper: PMC13649146
Source: Rummagene, which extracts columns of genes from supplementary tables. Genes are given as human symbols even where the study used another organism, and not in the table's order.

Column: pone.0359864.s002.xlsx-Cover_Design-Cover_ID; pone.0359864.s002.xlsx-PA_Ratings-Cover_ID; pone.0359864.s002.xlsx-Analysis_Data-Cover_ID; pone.0359864.s002.xlsx-AOI_Data-Cover_ID
Genes (6): C4A C5 C7 C6 C2 C3
